Gene lists read by software from the paper's tables and supplementary files (Rummagene). Names were converted to human gene symbols, whatever the organism studied; row order is not kept.

Genes (14): CETN2 RBM26 AHCYL1 PSPH CNTNAP1 GPBP1 PABPC3 EP300 NASP DNM3 PNN YY1 SMAD6 PUM2
Column: ijmm-41-04-1899.nxml--Gene_name; ijmm-41-04-1899.nxml--Gene_Ensembl_ID
Caption: were predicted by all four prediction algorithms used in the present study (Fig. 3A; **Table III**)  List of the 14 predicted target genes for miR-186ENSG00000146733ENSG00000100811ENSG00000151846ENSG00000197959ENSG00000108797ENSG00000100941ENSG00000168710ENSG00000100393ENSG00000132780ENSG00000055917ENSG00000137834ENSG00000139746ENSG00000147400ENSG00000062194

Paper: PMC5810213
